Source: Rummagene, which extracts columns of genes from supplementary tables. Genes are given as human symbols even where the study used another organism, and not in the table's order.

Genes (1310): AAR2 AARS2 ABCA2 ABCC5 ABI3BP ABL1 ABLIM2 ABRAXAS1 ABT1 ACOXL ACSF3 ACTA2 ACVR1B ACVR1C ADA2 ADAM29 ADAMTS1 ADAMTS2 ADAMTSL1 ADAMTSL2 ADAR ADARB2 ADAT3 ADCY3 ADGRA1 ADGRD1 ADRM1 AGAP3 AGBL5 AGMO AGPAT3 AGRN AHCY AIG1 AIMP2 AK7 AKAP6 AKT1 AKT2 AKT3 ALDH3A2 ALDH3B1 ALDH3B2 ALK AMMECR1 AMPD2 ANGPTL5 ANKFY1 ANKRD11 ANKRD13B ANO10 ANO2 ANXA13 AP3B2 AP3M2 APC APC2 AR ARAF ARFGAP1 ARHGAP23 ARHGAP39 ARHGDIG ARHGEF1 ARID1A ARID1B ARID2 ARL10 ARRB1 ARVCF ASAH1 ASCC3 ASIC2 ASPSCR1 ASXL1 ATCAY ATG2B ATG4B ATL3 ATM ATP10A ATP11A ATP2A3 ATP4B ATP6AP1 ATP7B ATP8A2 ATR ATRAID ATRX ATXN7L1 AURKA AURKB AURKC AUTS2 AXIN1 AXIN2 B4GALNT2 B4GALT7 BAG6 BAIAP2L1 BAP1 BCAM BCAR3 BCAS4 BCL2 BCL2L1 BCL2L14 BCL6 BCOR BCORL1 BCR BFSP2 BHLHE22 BHLHE23 BIN3 BIRC3 BLM BLTP3B BMAL1 BMP8A BNC2 BNIPL BORCS8-MEF2B BRAF BRCA1 BRCA2 BRI3 BRIP1 BRSK2 BTBD19 BTBD2 BTBD8 BTK BTN2A2 BTNL2 BYSL C11orf21 C11orf65 C12orf43 C16orf86 C16orf95 C19orf18 C19orf44 C1QTNF12 C1QTNF9 C1orf21 C20orf203 C22orf15 C2CD2 C4orf46 C4orf50 C6orf141 C9orf72 CA5B CACNA1B CACNA1C CACNA1D CACNA1H CACNA2D4 CACNG1 CADM1 CALD1 CALR CAMK2A CAMK2B CAMKK2 CAMKMT CAMTA1 CAPN2 CAPZB CARD11 CARS2 CAVIN2 CBARP CBFA2T3 CBL CBLB CBLC CBS CCAR2 CCDC38 CCDC60 CCND1 CCND3 CCNE1 CCR3 CD109 CD151 CD209 CD226 CD274 CD79A CD8A CD8B2 CDC34 CDC42BPB CDC73 CDH1 CDH13 CDH16 CDH22 CDH23 CDH4 CDK12 CDK14 CDK4 CDK6 CDKN2A CDYL CEBPA CEP126 CEP72 CERS2 CFAP46 CFAP61 CFAP74 CFAP77 CHCHD10 CHD6 CHEK1 CHEK2 CHPF2 CHRDL2 CHRNA4 CHST15 CIBAR2 CIC CLBA1 CLCN4 CLCNKB CLDN10 CLDN12 CLEC3A CLEC4A CLIP3 CLPTM1 CLSTN2 CLYBL CMYA5 CNKSR1 CNTN2 CNTN5 CNTNAP2 CNTNAP3 COL16A1 COL17A1 COL20A1 COL23A1 COL24A1 COL26A1 COL4A1 COPS9 COQ8A COQ8B CORO6 COX6B1 CPNE1 CRADD CRAMP1 CREB5 CREBBP CRLF2 CRLF3 CRMP1 CSDE1 CSE1L CSF1R CSF3R CSMD2 CSMD3 CST5 CTCF CTNNA1 CTNNB1 CTNNBIP1 CTSZ CTTN CUBN CUL3 CUL7 CUX1 CUX2 CYB5R2 CYB5R4 CYLD CYP2B6 CYTH3 DAB1 DAOA DAXX DCDC2 DDC DDR1 DDR2 DDX27 DDX52 DDX59 DEGS2 DENND2B DENND6B DGKH DHRSX DICER1 DLG1 DLG3 DLG5 DLGAP1 DMD DNAH1 DNAH6 DNAJB2 DNAJB6 DNAJC22 DNAJC25 DNAJC25-GNG10 DNAJC6 DNER DNM2 DNMT3A DOCK2 DOCK4 DOCK6 DOT1L DPF3 DPP8 DPY30 DRC1 DRC5 DRD2 DTL DTNA DTNB DTYMK DUSP1 DUSP10 DUSP14 DXO E2F1 EED EEF1D EEFSEC EFHC1 EGFR EGLN1 EIF3D EIF3M EIF5 ELL ELOC EMC3 EMID1 EMILIN1 EML1 ENKD1 ENPP6 EP300 EPAS1 EPHA3 EPHA5 EPHB1 EPM2AIP1 EPN1 ERBB2 ERBB3 ERBB4 ERC1 ERCC3 ERG ERGIC1 ERVFRD-1 ESR1 ESS2 ESYT2 ETFDH ETFRF1 ETV1 ETV2 ETV6 EVC EVI2A EVL EVPL EXO1 EYA1 EYA2 EZH2 EZR FAM120B FAM184A FAM186A FAM20A FAM20C FAM219A FAM3D FANCA FANCC FANCD2 FANCD2OS FANCE FANCF FARP1 FARS2 FAS FBRSL1 FBXL7 FBXO11 FBXW7 FCGR2B FCGR3A FCGR3B FGD1 FGD2 FGF6 FGFR1 FGFR2 FGFR3 FGFR4 FH FHIT FIP1L1 FLCN FLOT2 FLT1 FLT3 FLT4 FMC1-LUC7L2 FOCAD FOLR3 FOXO3 FRMD4A FRS2 FSTL4 FUBP1 FUT7 FZR1 GABRB1 GABRG3 GABRP GALNT12 GALNT13 GALNT2 GALNT9 GAS2 GATA1 GATA2 GATA3 GATA5 GBX1 GCNT1 GDI1 GDPD5 GEN1 GGT7 GJB2 GLDC GLIS2 GLIS3 GLP1R GLRA3 GNA11 GNAQ GNAS GNB1 GOLGA3 GOPC GOSR1 GREM1 GREM2 GRIA1 GRIN2A GRM8 GRTP1 GSC2 GSTP1 GYG1 H1-5 H2AC4 H2AC7 H2BC12L H3-3A H3-4 H3C11 H3C2 H3C4 H4C13 H4C2 HACE1 HAO2 HDAC4 HELZ2 HERC2 HFE HGF HILPDA HIP1R HIVEP3 HLA-C HLA-DQA1 HMG20B HMGXB3 HNF1A HNF1B HOXB13 HOXD1 HP1BP3 HPDL HR HRH3 HS3ST4 HS3ST5 HSD17B3 HSD3B7 HSDL2 HSF2BP HSP90AA1 HSP90B1 HSPA4L HSPG2 HSPH1 HTR3B HTR6 ID3 IDH1 IDH2 IFI30 IGF1R IGFLR1 IGFN1 IKZF3 IL7R IMMP2L ING1 INHBA INSIG2 INSR INSRR INSYN2B INTS3 INTS4 IP6K3 IQCE IQSEC1 IRF4 IRS1 ITFG1 ITGA5 ITGA9 ITGB3 ITGB4 JAG2 JAK1 JAK2 JAK3 JMJD8 JRK JUP KALRN KANK3 KANSL1 KAT6A KATNIP KCNAB1 KCNK12 KCNQ1 KCNQ2 KCNV2 KDM4A KDM5B KDM5C KDM6A KDR KEAP1 KHDC4 KHK KIAA1191 KIAA1549L KIAA1671 KIF1A KIF3B KIF5C KIF6 KIT KLC1 KLC4 KLF7 KLLN KMT2A KMT2B KMT2C KMT2D KRAS KRT31 KRTAP10-12 L3MBTL2 LAIR2 LAMA5 LARS2 LCA5 LDLRAD3 LETM1 LGALS12 LGALS9 LGALS9B LGALS9C LIMCH1 LIMD1 LIMD2 LIME1 LIMK1 LKAAEAR1 LMBR1 LMNB2 LNX2 LPCAT1 LPP LRBA LRCH1 LRFN5 LRP1B LRP5 LRP6 LRRC2 LRRC45 LRRFIP2 LRSAM1 LSM14B LSM4 LTBP4 LTO1 LUC7L2 LYPLA1 LYST MACF1 MACROD1 MACROD2 MACROH2A1 MAD1L1 MAGEE1 MAGI2 MAP2 MAP2K1 MAP2K2 MAP2K3 MAP2K4 MAP3K1 MAP3K14 MAP4K2 MAPDA MAPK1 MAPK14 MAPK1IP1L MAPK8IP3 MARF1 MARK4 MARVELD2 MAST4 MATK MB MB21D2 MBOAT7 MBP MCCC1 MCL1 MCM4 MCRIP1 MDH2 MDM2 MDM4 MED12 MEF2B MEGF6 MEN1 MET METTL23 MFSD11 MGAT4C MICAL3 MIEN1 MIMS2 MITF MLH1 MLIP MNT MOB2 MORF4L1 MPL MRPL2 MRPL33 MRPS18C MRPS9 MSH2 MSH6 MT-ATP6 MT-ATP8 MT-CO1 MT-CO2 MT-CO3 MT-CYB MT-ND1 MT-ND2 MT-ND3 MT-ND4 MT-ND4L MT-ND5 MT-ND6 MTCL2 MTFR1L MTOR MTRR MUC5B MUTYH MVK MXRA7 MYCL MYH13 MYL9 MYMK MYO15A MYO1E MYO9B MYOC MYOM2 MYRFL MYRIP MYT1 N4BP2L1 NADSYN1 NALCN NALF1 NANOS2 NAPA NCAM2 NCF2 NCLN NDE1 NDUFS8 NECAB2 NECAP2 NECTIN1 NEK6 NELL1 NF1 NF2 NFASC NFATC1 NFATC3 NFE2L2 NFIB NFKBIA NHSL2 NIBAN3 NID1 NINL NKAIN4 NKPD1 NKX2-1 NKX2-2 NKX2-4 NKX2-5 NLRP13 NOL4L NOTCH1 NOTCH2 NOTCH3 NPAS1 NPAS2 NPM1 NPRL3 NQO1 NR3C2 NRAS NRG1 NSD1 NSD2 NSG2 NTM NTN1 NTRK1 NTRK2 NTRK3 NUDC NUDCD3 NUDT16 NUDT3 NUMBL OBI1 OCLN OPCML OPRL1 OPRPN OR51V1 OR5H14 OSBPL2 OSBPL8 OSMR OST4 OTOF OTX2 PA2G4 PAK3 PALB2 PALM PALM2AKAP2 PANK4 PARD6A PARP12 PAX5 PBRM1 PCCA PCDH11X PCDH8 PDE11A PDE4C PDE4D PDE9A PDGFB PDGFRA PDGFRB PDIA2 PDIA4 PDILT PDPK1 PDX1 PDXK PDZD2 PDZD7 PEDS1 PEDS1-UBE2V1 PEPD PERM1 PFKFB1 PGLS PHACTR1 PHACTR3 PHF6 PHF7 PHGDH PHKG2 PHLDA2 PIAS1 PIGG PIGO PIGP PIK3CA PIK3R1 PIK3R2 PIM1 PKD1 PKHD1 PKP1 PKP3 PLAAT3 PLAAT4 PLAC8 PLCG1 PLCH2 PLEKHA6 PLEKHB2 PLEKHH1 PLEKHJ1 PLEKHN1 PLXNA1 PLXNB2 PMEPA1 PMS1 PMS2 PNPLA3 POLA2 POLD1 POLE POLR2F POLR2L POU2AF2 POU6F2 PPEF2 PPM1D PPP1R27 PPP1R9A PPP2R1A PPP2R2C PPP2R3B PPP2R5E PRAC2 PRB2 PRDM1 PRDM16 PRDM5 PREX1 PRICKLE2 PRIM2 PRKAG1 PRKAR1A PRKAR1B PRKDC PRKN PRLR PRODH2 PRRC2A PRSS1 PRSS21 PRSS3 PRSS36 PRUNE1 PSCA PSEN2 PSMA7 PSME4 PSMG4 PTCH1 PTCHD4 PTEN PTPN11 PTPN9 PTPRF PTPRJ PTPRK PTPRN2 PTPRS PTX4 PVR PWP1 PXMP2 QSOX1 QTMAN RAB11FIP3 RAB3A RAB3GAP1 RABGAP1L RAC1 RAD17 RAD18 RAD21 RAD23A RAD50 RAD51 RAD51B RAF1 RAMACL RANBP3 RANGAP1 RARB RASA3 RASGEF1A RAVER2 RB1 RBBP8 RBFOX1 RBFOX3 RBKS RBM12 RBM20 RBM24 RBM38 RCC2 RCL1 REEP5 REEP6 RERE RET RFXAP RGS12 RGS17 RGS5 RGS6 RHBDD2 RHEB RHOA RHPN2 RIBC1 RIBC2 RIT1 RMI2 RNASET2 RNF111 RNF150 RNF152 RNF43 RNFT2 ROPN1B ROS1 RPF2 RPP14 RPS10-NUDT3 RPS6KA2 RPS6KA6 RRAD RRAGB RRBP1 RRM1 RSF1 RSPO4 RUNX1 RUNX2 RUVBL1 SARDH SBF1 SCAMP4 SCAP SCAPER SCFD2 SCN8A SDHB SDK1 SDK2 SEC63 SELENON SEMA3A SEMA6D SEMA7A SERGEF SETBP1 SETD1A SETD2 SETDB1 SEZ6L SF3B1 SFRP1 SGSM1 SGSM2 SH2B2 SH2D2A SH2D4B SH3RF3 SHANK2 SHB SHROOM2 SIGLEC7 SIX1 SKI SLAIN2 SLC13A2 SLC14A2 SLC16A10 SLC16A7 SLC22A14 SLC22A23 SLC22A3 SLC24A3 SLC24A4 SLC25A21 SLC25A26 SLC25A30 SLC26A2 SLC26A8 SLC27A3 SLC2A4RG SLC2A5 SLC30A6 SLC35E4 SLC35F5 SLC39A11 SLC43A2 SLC45A4 SLC5A6 SLC6A18 SLC6A3 SLC7A7 SLC9D1 SLCO4A1 SLIT3 SLX4 SMAD2 SMAD4 SMARCA4 SMARCB1 SMARCD3 SMC1A SMC1B SMC3 SMC6 SMG7 SMIM13 SMO SMPD3 SNRK SNRNP40 SNRNP70 SNRPF SNTA1 SNX29 SOCS1 SOCS5 SORCS2 SOWAHC SOX1 SOX10 SOX17 SOX8 SP1 SPATA13 SPATA31G1 SPMIP6 SPOP SPRING1 SPTAN1 SRC SRMS SRSF2 SSBP3 ST3GAL6 ST6GAL1 STAG1 STAG2 STAT3 STEAP1B STK11 STK26 STK32B STK32C STOML2 STRADA STT3A STUB1 STX1B STXBP5L SUFU SULF2 SUMF1 SUN1 SUN5 SUZ12 SYN1 SYNDIG1 SYNRG SYT1 SYT10 SYT2 TAL1 TAPBP TARS2 TBC1D22A TBC1D5 TCF3 TCP11 TDP2 TEKT4 TENM2 TENT2 TENT4A TENT5C TERT TESK2 TET2 TFCP2L1 TGFBR2 TGM6 THAP2 THAP8 THOC1 TIE1 TIGD5 TIMM44 TIMM8A TKT TLN2 TMCO4 TMED1 TMEM108 TMEM151B TMEM178B TMEM232 TMPRSS15 TMPRSS4 TMTC4 TNFAIP3 TNFRSF14 TNIK TNNT3 TNRC18 TOE1 TOM1 TOP1 TP53 TPCN2 TPM1 TPTE TRAF3 TRAF7 TRAM2 TRAPPC12 TRAPPC6A TRAPPC9 TRIM66 TRIM67 TRPC6 TRPM2 TRPM8 TRPS1 TRRAP TSC1 TSC2 TSEN34 TSGA10 TSHR TSHZ2 TSKU TSNARE1 TSPAN31 TSPAN32 TSPAN4 TSPAN9 TSPEAR TTC17 TTC7B TTLL1 TTLL10 TTYH3 TUB TUBA4A TUBA4B U2AF1 U2AF1L4 U2AF2 UBE2E2 UBE2H UBE3B UBXN2B UBXN6 UGT1A10 UGT1A3 UGT1A4 UGT1A5 UGT1A6 UGT1A7 UGT1A8 UGT1A9 UMODL1 UNC93A UPK3B UPP2 UQCC5 UROS USE1 USP42 UTP23 VAC14 VAT1L VAV2 VCAN VHL VIPR2 VPS50 VSIG8 VSTM2L VWCE VWDE WDR24 WDR4 WDR70 WFDC11 WFDC5 WHR1 WHRN WIPF1 WNT2 WNT9A WSCD1 WT1 WWOX WWP2 XKR5 XPO1 XPO6 XPR1 XRCC2 XRCC3 XRN1 ZBBX ZBTB22 ZBTB32 ZBTB46 ZBTB7C ZC3H7B ZCCHC14 ZDHHC15 ZEB2 ZFAND3 ZFC3H1 ZFHX3 ZFHX4 ZFR2 ZFYVE21 ZGPAT ZIC1 ZIC4 ZNF217 ZNF276 ZNF335 ZNF41 ZNF423 ZNF454 ZNF462 ZNF496 ZNF598 ZNF618 ZNF682 ZNF710 ZNF721 ZNF783 ZNF831 ZNF853 ZNF875 ZNF91 ZNHIT6 ZPBP2 ZRANB3 ZRSR2 ZSCAN22 ZSWIM6
Column: 41598_2025_96204_MOESM1_ESM.xlsx-LC1_T5_Tissue-ANN_GENE

Genes (353): ABCC5 ABL1 ABRAXAS1 ACSF2 ACTA2 ACVR1B ADA2 AIMP2 AKT1 AKT2 AKT3 ALK APC AR ARAF ARID1B ARID2 ARMH1 ASAH1 ASXL1 ATG4B ATM ATP7B ATR ATRX AURKA AURKB AURKC BAP1 BCL2 BCL6 BCOR BCORL1 BCR BIRC3 BLM BNIPL BORCS8-MEF2B BRAF BRCA1 BRCA2 BRIP1 BTK BYSL C11orf65 C12orf43 C16orf86 CA5B CALR CARD11 CBARP CBL CBLB CCND1 CCND3 CCNE1 CCNL1 CD274 CDC73 CDH1 CDK12 CDK4 CDKN2A CEBPA CHAD CHEK1 CIC CREBBP CRLF2 CSF1R CSF3R CTCF CTNNB1 CUX1 CYLD DAXX DCTN5 DDR2 DICER1 DNAH1 DNAH6 DNAJB2 DNAJC6 DNM2 DNMT3A DOT1L DRC12 DTYMK EED EGFR EGLN1 ENKD1 EP300 EPAS1 EPHA5 EPM2AIP1 EPN1 ERBB2 ERBB3 ERBB4 ERG ESR1 ETFRF1 ETV6 EVI2A EXO1 EZH2 FAM20A FANCA FANCC FANCD2 FANCD2OS FANCE FANCF FAS FBXO11 FBXW7 FGF4 FGF6 FGFR1 FGFR2 FGFR3 FGFR4 FH FLCN FLT3 FLT4 FRS2 FUBP1 GALNT12 GATA2 GATA3 GEN1 GNA11 GNAQ GNAS GREM1 GRIN2A H1-5 H2AC4 H2AC7 H3-3A H3-4 H3C11 H3C2 H3C4 H4C13 H4C2 HGF HMGXB3 HNF1A HPDL HSP90AA1 HSPA4L ID3 IDH1 IDH2 IFI30 IGF1R IGFLR1 IGL IKZF3 IL5 IL7R INHBA IRF4 JAK1 JAK2 JAK3 KAT6A KDM5C KDM6A KDR KEAP1 KHDC4 KIT KLC1 KMT2A KMT2B KMT2C KMT2D KRAS LETM1 LGALS9 LGALS9B LGALS9C LIMD2 LRP1B LTBP4 MAP2K1 MAP2K2 MAP3K1 MAP3K14 MAP4K2 MCL1 MCRIP1 MDM2 MDM4 MED12 MEF2B MEN1 MET METTL23 MFSD11 MIEN1 MITF MLH1 MRE11 MRPS18C MSH2 MSH6 MTCL2 MTOR MUTYH MXRA7 MYCL NEXN NF1 NF2 NFKBIA NKX2-1 NKX2-2 NKX2-4 NOTCH1 NOTCH2 NOTCH3 NPM1 NSD1 NSD2 NTRK1 NTRK2 NTRK3 OSMR PA2G4 PALB2 PARD6A PAX5 PBRM1 PDE9A PDGFRA PDGFRB PHF7 PHKG2 PIK3CA PIK3R1 PIK3R2 PIM1 PKD1 PLCG1 PMS1 PMS2 POLD1 POLE PPP1R27 PRDM16 PRKAG1 PRKAR1A PRKDC PRSS1 PRSS21 PRUNE1 PTCH1 PTEN PTPN11 PTPRN2 PXMP2 RAC1 RAD21 RAD23A RAD50 RAD51 RAF1 RASGEF1A RB1 REEP5 REEP6 RET RHEB RHOA RIBC1 RIT1 RNF43 ROS1 RUNX1 SDHB SETBP1 SETD2 SF3B1 SH2B2 SH2D2A SLC13A2 SMAD4 SMARCA4 SMARCB1 SMC1A SMC3 SMO SOCS1 SOCS5 SOX2 SOX8 SPOP SPRTN SRC SRP19 SRSF2 STAG2 STAT3 STK11 STRADA SUFU SUZ12 SYN1 TAL1 TCF3 TENT5C TERT TET2 TGFBR2 TIMM8A TMED1 TMEM108 TNFAIP3 TNFRSF14 TP53 TRAF3 TRB TSC1 TSC2 TSGA10 TSHR TSNARE1 TSPAN31 TUBA4B U2AF1 U2AF1L4 U2AF2 UBXN2B VHL WT1 XPO1 XRCC2 XRCC3 XRN1 ZBTB22 ZBTB32 ZFYVE21 ZNF217 ZNF276 ZNF496 ZNF598 ZPBP2 ZRSR2
Column: 41598_2025_96204_MOESM1_ESM.xlsx-LC1_T5_Organoid-ANN_GENE

Genes (356): ABCC5 ABL1 ABRAXAS1 ACSF2 ACTA2 ACVR1B ADA2 AKT1 AKT2 AKT3 ALK ANKRD49 APC AR ARAF ARID1B ARID2 ASAH1 ASXL1 ATG4B ATM ATR ATRX AURKA AURKC AXIN1 AXIN2 BCL2 BCL6 BCOR BCORL1 BCR BIRC3 BLM BNIPL BORCS8-MEF2B BRAF BRCA1 BRCA2 BRIP1 BRSK2 BYSL C11orf65 C12orf43 C16orf86 CALR CARD11 CBL CBLB CBLC CCND1 CCND3 CCNE1 CCNL1 CD79B CDC73 CDH1 CDK12 CDK4 CDKN2A CHAD CHEK1 CHEK2 CIC CREBBP CRLF2 CSF1R CSF3R CTCF CTNNA1 CTNNB1 CUX1 CXCR4 CYLD DAXX DDR2 DICER1 DNAH6 DNAJB2 DNAJC6 DNM2 DNMT3A DOT1L DRC12 DTYMK EED EGFR EGLN1 ENKD1 EP300 EPAS1 EPHA3 EPHA5 EPN1 ERBB2 ERBB3 ERBB4 ERG ESR1 ETFRF1 ETV6 EVI2A EXO1 EZH2 FAM20A FANCA FANCD2 FANCD2OS FANCE FANCF FAS FBXO11 FBXW7 FGF4 FGF6 FGFR1 FGFR2 FGFR3 FGFR4 FH FLCN FLT3 FLT4 FOXL2 FOXL2NB FRS2 FUBP1 GALNT12 GATA2 GATA3 GEN1 GNA11 GNAQ GNAS GREM1 GRIN2A H1-5 H2AC4 H2AC7 H3-3A H3-4 H3C11 H3C2 H3C4 H4C13 H4C2 HGF HMGXB3 HNF1A HPDL HRAS HSP90AA1 HSPA4L ID3 IDH1 IFI30 IGF1R IGFLR1 IGL IKZF1 IKZF3 IL5 IL7R INHBA IRF4 JAK1 JAK2 JAK3 KAT6A KDM5C KDM6A KDR KEAP1 KHDC4 KIT KLC1 KMT2A KMT2B KMT2C KMT2D KRAS LGALS9 LGALS9C LIMD2 LRP1B LRRC56 LTBP4 MAP2K1 MAP2K2 MAP3K1 MAP3K14 MAP4K2 MCL1 MCM4 MCRIP1 MDM2 MDM4 MED12 MEF2B MEN1 MET METTL23 MFSD11 MIEN1 MITF MLH1 MRE11 MRPS15 MRPS18C MSH2 MSH6 MTCL2 MTOR MUTYH MXRA7 MYC MYCL N4BP2L1 NEXN NF1 NF2 NFE2L2 NFKBIA NKX2-2 NLGN3 NOTCH1 NOTCH2 NOTCH3 NPM1 NSD1 NSD2 NTRK1 NTRK2 NTRK3 OSMR PA2G4 PALB2 PARD6A PAX5 PBRM1 PDE9A PDGFRA PDGFRB PDIA2 PHKG2 PIK3CA PIK3R1 PIK3R2 PIM1 PKD1 PLCG1 PMS1 PMS2 POLD1 POLE PPP1R27 PPP2R1A PRDM1 PRDM16 PRKAR1A PRKDC PRSS1 PRSS21 PRUNE1 PTEN PTPN9 PTPRN2 PXMP2 RAC1 RAD21 RAD23A RAD50 RAD51 RAF1 RASGEF1A RB1 REEP5 REEP6 RET RHOA RIBC1 RIT1 RNF43 ROS1 RUNX1 SDHB SETBP1 SETD2 SF3B1 SH2B2 SH2D2A SLC13A2 SMAD2 SMAD4 SMARCA4 SMARCB1 SMC1A SMC3 SMO SOCS5 SOX8 SOX9 SPATA32 SPIB SPOP SPRTN SRC SRP19 SRSF2 STAG2 STAT3 STK11 STRADA STT3A SUFU SUZ12 SYN1 TAL1 TAPBP TCF3 TENT5C TERT TET2 TGFBR2 TMED1 TMEM108 TNFAIP3 TNFRSF14 TP53 TRAF3 TRB TSC1 TSC2 TSGA10 TSHR TSNARE1 TSPAN31 TUBA4B U2AF1 U2AF1L4 U2AF2 UBXN2B VHL XPO1 XRCC3 XRN1 ZAR1L ZBTB22 ZBTB32 ZFYVE21 ZNF217 ZNF276 ZNF496 ZNF598 ZPBP2 ZRSR2
Column: 41598_2025_96204_MOESM2_ESM.xlsx-LR1A-ANN_GENE

Genes (364): ABCC5 ABI3BP ABL1 ABRAXAS1 ACTA2 ACTR1A ACVR1B ADA2 AKT1 AKT2 AKT3 ALK ANKRD49 APC AR ARAF ARID1A ARID1B ARID2 ASAH1 ASXL1 ATG4B ATM ATP7B ATR ATRX AURKA AURKB AURKC AXIN1 AXIN2 B2M BCL6 BCOR BCORL1 BCR BIRC3 BLM BNIPL BORCS8-MEF2B BRAF BRCA1 BRCA2 BRIP1 BRSK2 BTK BYSL C11orf65 C12orf43 C16orf86 C1orf185 CALR CARD11 CBARP CBL CBLB CBLC CCND1 CCND3 CCNE1 CCNL1 CD274 CD79A CD79B CDC73 CDH1 CDK12 CDK4 CDKN2A CDKN2C CHEK1 CHEK2 CIC CREBBP CRLF2 CSF1R CSF3R CTCF CTNNA1 CTNNB1 CUX1 CXCR4 CYLD DAXX DDR2 DERL3 DICER1 DNAH6 DNAJB2 DNAJC6 DNM2 DNMT3A DOT1L DRC12 DTYMK EED EGFR EGLN1 EMC3 ENKD1 EP300 EPAS1 EPHA5 EPN1 ERBB2 ERBB3 ERBB4 ERG ESR1 ETFRF1 ETV6 EVI2A EXO1 EZH2 FANCA FANCD2 FANCD2OS FANCE FANCF FANCG FAS FBXO11 FBXW7 FGF4 FGF6 FGFR1 FGFR2 FGFR3 FGFR4 FH FLT3 FLT4 FRS2 FUBP1 GALNT12 GATA2 GATA3 GEN1 GNA11 GNAQ GNAS GREM1 GRIN2A H1-5 H2AC7 H3-3A H3-4 H3C11 H3C4 H4C13 HGF HMGXB3 HNF1A HOXB13 HPDL HSF5 HSP90AA1 HSPA4L ID3 IDH1 IDH2 IFI30 IGF1R IGFLR1 IGL IKZF3 IL5 IL7R INHBA IRF4 JAK2 JAK3 KAT6A KDM5C KDM6A KDR KEAP1 KHDC4 KIT KLLN KMT2A KMT2B KMT2C KMT2D KRAS LETM1 LGALS9 LIMD2 LRP1B LTBP4 MAP2K1 MAP2K2 MAP3K1 MAP3K14 MAP4K2 MCL1 MCRIP1 MDM2 MDM4 MED12 MEF2B MEN1 MET METTL23 MFSD11 MIEN1 MITF MLH1 MMP11 MRE11 MRPS18C MSH2 MSH6 MTCL2 MTOR MUTYH MXRA7 MYCL MYCN NEXN NF1 NF2 NFE2L2 NFKBIA NKX2-1 NKX2-2 NOTCH1 NOTCH2 NOTCH3 NPM1 NSD1 NSD2 NTRK1 NTRK2 NTRK3 OSMR P2RX2 PA2G4 PAK3 PALB2 PARD6A PAX5 PBRM1 PDE9A PDGFRA PDGFRB PDIA2 PHKG2 PIK3CA PIK3R1 PIK3R2 PIM1 PKD1 PLCG1 PMS1 PMS2 POLD1 POLE PPP1R27 PPP2R1A PRAC2 PRDM1 PRDM16 PRKAG1 PRKAR1A PRKDC PRSS1 PRSS21 PRUNE1 PTCH1 PTEN PTPN11 PTPN9 PTPRN2 PXMP2 RAC1 RAD21 RAD23A RAD50 RAD51 RAF1 RASGEF1A RB1 REEP5 REEP6 RET RHEB RHOA RIBC1 RIT1 RNF43 ROS1 RUNX1 SDHB SETBP1 SETD2 SF3B1 SH2B2 SH2D2A SLC13A2 SMARCA4 SMARCB1 SMC1A SMC3 SMO SNAPC5 SOCS5 SOX2 SOX8 SOX9 SPATA32 SPIB SPOP SPRTN SRC SRP19 SRSF2 STAG2 STAT3 STK11 STRADA SUFU SUZ12 SYN1 TAL1 TAPBP TCF3 TENT5C TERT TGFBR2 TIMM8A TMED1 TMEM108 TNFAIP3 TNFRSF14 TP53 TRAF3 TRB TSC1 TSC2 TSGA10 TSHR TSNARE1 TSPAN31 TUBA4B U2AF1 U2AF1L4 U2AF2 UBXN2B VCP VHL WT1 XPO1 XRCC3 XRN1 ZBTB22 ZBTB32 ZFYVE21 ZNF217 ZNF276 ZNF496 ZNF598 ZPBP2 ZRSR2
Column: 41598_2025_96204_MOESM2_ESM.xlsx-LR2-ANN_GENE

Genes (1392): ABCA13 ABCA2 ABCB1 ABCC5 ABI3BP ABL1 ABL2 ABRAXAS1 ABT1 ABTB2 ACAA1 ACBD3 ACOT7 ACOXL ACSS2 ACTA2 ACVR1B ACVR1C ADA2 ADAM11 ADAMTS10 ADAMTS2 ADAMTS20 ADAMTSL2 ADARB2 ADAT3 ADD2 ADGRA1 ADGRB3 ADGRD1 ADGRG2 AEBP2 AGAP3 AGBL1 AGBL4 AGBL5 AGFG2 AGMO AGPAT3 AGRN AHCY AICDA AIMP2 AKAP13 AKT1 AKT2 AKT3 ALDH3A2 ALDH3B1 ALK ALKBH7 ALS2 AMMECR1 AMN AMPH ANGEL2 ANGPTL5 ANKRD55 ANO2 APC APLF APOL3 AR ARAF ARFGEF2 ARGLU1 ARHGAP12 ARHGAP19 ARHGAP39 ARHGAP6 ARHGDIG ARHGEF1 ARHGEF35 ARID1A ARID1B ARID2 ARIH1 ARL1 ARRB1 ART1 ARV1 ASAH1 ASIC2 ASXL1 ATAD2 ATCAY ATG2B ATG4B ATM ATP10A ATP11A ATP2A3 ATP2B3 ATP2B4 ATP4B ATP7B ATP8A2 ATR ATRX ATXN1L ATXN2L AUH AURKA AURKB AURKC AXIN1 AXIN2 B2M B3GALNT1 B3GALT6 B3GNT7 B4GALNT2 B4GALT7 BAP1 BCL2 BCL6 BCOR BCORL1 BCR BECN2 BFSP2 BHLHE22 BICC1 BIRC3 BLM BMERB1 BMP6 BMP8A BNC2 BNIPL BOP1 BORCS8-MEF2B BRAF BRCA1 BRCA2 BRD1 BRI3 BRIP1 BRSK2 BTK BTLA BYSL C10orf90 C11orf65 C12orf43 C13orf42 C16orf86 C1QL2 C1QTNF12 C2CD2 C3orf49 C4orf46 C4orf50 CA5B CACNA1C CACNA1D CACNA1H CACNB3 CADM1 CALR CAMK2B CAMKMT CAMTA1 CANT1 CAPG CAPZB CARD11 CARNS1 CASR CAVIN2 CBL CBLB CBLC CBY1 CCDC12 CCDC60 CCDC80 CCND1 CCND3 CCNE1 CCNY CCR1 CCR3 CCT3 CD151 CD226 CD274 CD47 CD48 CD79A CD79B CD8B CDC34 CDC42BPB CDC42EP4 CDC73 CDCA7 CDH1 CDH13 CDH16 CDH23 CDH3 CDH4 CDHR2 CDK12 CDK4 CDKAL1 CDKN2A CDKN2B CEACAM20 CEBPA CELF2 CEP112 CEP126 CEP128 CEP164 CERS2 CERS3 CFAP100 CFAP46 CFAP61 CFAP74 CFAP77 CFL1 CHEK1 CHEK2 CHI3L2 CHLSN CHMP4A CHN2 CHPF2 CHRNA10 CHRNA4 CHST12 CIC CLCN4 CLCNKB CLDN4 CLEC16A CLMB CLPP CLSTN2 CNGB1 CNIH2 CNKSR1 CNN1 CNPY4 CNTN2 CNTNAP2 CNTNAP3B CNTNAP5 COBL COL16A1 COL20A1 COL23A1 COL26A1 COL4A1 COL4A2 COQ8A CPVL CRACDL CRAMP1 CREB1 CREB3L1 CREB5 CREBBP CRLF2 CRLF3 CRTC1 CRYBG3 CSDE1 CSF1 CSF1R CSF3R CSMD1 CSMD2 CSMD3 CSNK2A2 CST3 CTCF CTIF CTNNA1 CTNNA2 CTNNB1 CTNNBIP1 CTNND2 CUBN CUX1 CUX2 CXCR4 CYB5R4 CYBC1 CYLD CYP2C18 CYP2C19 DALRD3 DAO DAOA DAP3 DAXX DCAF12L1 DCC DCDC2 DCDC2C DCLK1 DCST2 DDR2 DDX17 DDX23 DECR1 DENND6B DERL3 DGKH DHRSX DIAPH1 DICER1 DIS3 DISC1 DLC1 DLG1 DLG2 DLG3 DLGAP4 DMD DNAAF19 DNAH2 DNAH6 DNAJB2 DNAJB6 DNAJC10 DNAJC21 DNAJC22 DNAJC5B DNAJC6 DNER DNM2 DNMT3A DOCK4 DOT1L DPP6 DRC11 DSCAML1 DTL DTNA DTNB DTYMK DYNC1I1 DYSF E2F1 ECI1 EED EEF1D EEFSEC EFCAB6 EFTUD2 EGFR EGLN1 EHMT1 EIF3G EIF5 ELAPOR2 ELMO1 EMC3 EMC8 EMG1 EMID1 EMILIN1 EML1 ENKD1 ENPP2 ENPP6 ENTREP2 EP300 EPAS1 EPB41L4A EPHA3 EPHA5 EPHA8 EPM2AIP1 EPN1 EPN2 ERBB2 ERBB3 ERBB4 ERG ESR1 ESRRB ESYT2 ETFDH ETFRF1 ETV3 ETV6 EVI2A EVPL EXD3 EXO1 EXOC7 EYA1 EYA2 EZH2 FAAP20 FAIM2 FAM107A FAM110D FAM186A FAM187A FAM20A FAM20C FAM219A FAM227A FAM241B FAM3D FAM81A FAM89A FANCA FANCC FANCD2 FANCD2OS FANCE FANCF FANCG FARP1 FAS FAT3 FBLN2 FBXL7 FBXO11 FBXO31 FBXW7 FDPS FGD1 FGD2 FGF13 FGF4 FGF6 FGFR1 FGFR2 FGFR3 FGFR4 FGGY FGL1 FH FIP1L1 FLCN FLT3 FLT4 FLVCR2 FRS2 FRY FUBP1 FUT7 FZD3 GABRG3 GABRP GAL3ST2 GALNT12 GALNT17 GALNT18 GALNT2 GALNT9 GATA1 GATA2 GATA3 GATA5 GATD1 GCK GDPD5 GEN1 GFPT1 GGT7 GINS1 GJA3 GJC3 GJD2 GK5 GLB1L3 GLDC GLG1 GLIS3 GLP1R GNA11 GNA15 GNAI3 GNAQ GNAS GNB1 GNS GOPC GOSR1 GPC1 GPR4 GRB10 GRB2 GRB7 GREB1 GREM1 GREM2 GRID1 GRIN2A GRK5 GRM8 GSC2 GSTA4 GSTP1 GTF2F2 GTF3C1 GUCY2F H1-5 H2AC4 H2AC7 H2BC12L H3-3A H3-4 H3C11 H3C2 H3C4 H3C6 H4C13 H4C2 HACD1 HAP1 HAS1 HCN2 HDAC1 HDAC4 HDAC8 HEBP2 HELLS HERC1 HGF HILPDA HIVEP3 HMGXB3 HNF1A HNF1B HOXA7 HOXB13 HOXD1 HPCAL1 HPDL HSDL2 HSF1 HSF2BP HSP90AA1 HSP90B1 HSPA12A HSPA4L HSPG2 ICA1 ICMT ID3 IDH1 IDH2 IFI27L2 IFI30 IFT56 IFT80 IGF1R IGSF6 IKZF1 IKZF3 IL7R INF2 ING5 INHBA INSC INSIG2 INSR INSRR INTS1 INTS4 INTS9 IQGAP2 IQSEC1 IRAK2 IRF4 IRS1 ISM1 IST1 ISY1-RAB43 ITGB4 ITM2C ITPR1 JAK1 JAK2 JAK3 JPH2 JUP KAT6A KATNIP KAZN KCNAB1 KCNJ12 KCNK12 KCNMA1 KCNQ1 KCNQ2 KDM4B KDM5C KDM6A KDR KEAP1 KHDC4 KHK KIAA1671 KIF26B KIF3B KIRREL3 KIT KLC1 KLF12 KLHDC10 KLHL36 KLLN KLRG1 KMT2A KMT2B KMT2C KMT2D KNTC1 KPNA7 KRAS KRT72 KRT73 LAMC3 LARP4B LARS2 LATS2 LDLRAD3 LDLRAP1 LEMD1 LETM1 LFNG LGALS9 LGALS9B LGALS9C LGR6 LIMD2 LMF1 LMTK1 LNP1 LPCAT1 LPCAT3 LPIN3 LRBA LRCH1 LRIG3 LRP1B LRRC59 LRRC8E LRRFIP2 LSAMP LSM4 LTBP4 LTO1 LY86 M6PR MACF1 MACO1 MAD1L1 MAF MAFK MAP1S MAP2 MAP2K1 MAP2K2 MAP2K4 MAP2K5 MAP3K1 MAP3K14 MAP3K5 MAP4K2 MAP7D3 MAPK1 MAPK15 MAPK8IP3 MARCKSL1 MARF1 MATK MB MB21D2 MBLAC1 MCL1 MCM4 MCOLN1 MCRIP1 MDM2 MDM4 MDP1 MECOM MED12 MEF2B MEF2C MEF2D MEGF6 MEGF8 MELTF MEN1 MEOX1 MET METTL21A METTL23 METTL27 METTL9 MFSD11 MFSD6 MGAT5 MICAL3 MICB MIEN1 MINDY4 MITF MKRN2 MLH1 MLLT6 MMP28 MOB2 MORF4L1 MPL MPP2 MPRIP MRE11 MROH8 MRPL33 MRPL51 MRPS15 MRPS18C MSH2 MSH6 MSTO1 MT-ATP6 MT-ATP8 MT-CO1 MT-CO2 MT-CO3 MT-CYB MT-ND1 MT-ND2 MT-ND3 MT-ND4 MT-ND4L MT-ND5 MT-ND6 MTCP1 MTFMT MTFR1L MTHFSD MTOR MTUS2 MUC3A MUC5B MUS81 MUTYH MVP MXRA7 MYCBP2 MYCL MYD88 MYO15A MYO15B MYO16 MYO1F MYO7B MYO9A MYO9B MYOM2 MYRF MYRIP MYT1L MZT2B N4BP2L1 NAALADL2 NADSYN1 NALCN NAXD NBPF3 NCAPD2 NCBP3 NCF2 NCS1 NDE1 NDRG2 NDRG3 NDUFAF3 NDUFS8 NECAP2 NECTIN1 NEDD8-MDP1 NEGR1 NEK6 NELFA NEMP2 NF1 NF2 NFE2L2 NFIB NFIX NFKBIA NGF NHLRC4 NHSL1 NHSL3 NID1 NINL NKAIN3 NKX2-5 NLGN3 NLRP12 NME1 NME1-NME2 NME2 NMNAT3 NOL6 NOTCH1 NOTCH2 NOTCH3 NOTUM NPAS1 NPHP4 NPM1 NPTX1 NR2E1 NR2F1 NR3C1 NRAS NRG1 NRXN2 NRXN3 NSD1 NSD2 NSF NSG2 NT5DC2 NTF3 NTM NTRK1 NTRK2 NTRK3 NUDT3 NUP35 NXPH1 NYX OCLN OPA3 OPCML OPTC OR2A14 OSBPL8 OSMR OST4 OTUD7A P2RX2 P2RY11 P2RY2 PA2G4 PACS1 PAEP PAFAH1B3 PAGR1 PAK3 PALB2 PALM2AKAP2 PAN3 PANK4 PARD3B PARD6A PAX5 PAXIP1 PBRM1 PBXIP1 PCCA PCDH11X PCDH15 PCGF5 PDCD6IP PDE1C PDE4C PDE4D PDE9A PDGFRA PDGFRB PDIA2 PDPK1 PDXK PDZD2 PEPD PERM1 PFKFB1 PFKFB3 PHACTR3 PHF13 PHF21B PHF6 PHKG2 PIBF1 PIDD1 PIGP PIGQ PIK3CA PIK3R1 PIK3R2 PIM1 PIP4K2B PKN2 PKP1 PLCG1 PLCH2 PLEKHA6 PLEKHB2 PLEKHN1 PLEKHO2 PLXNA1 PMS1 PMS2 PMVK PNLIP PNPLA3 PNPLA6 POLA2 POLD1 POLE POLR2F POLR2L POLR3F POLRMT POU2AF2 POU6F2 PPAN PPAN-P2RY11 PPARA PPM1D PPP1R1B PPP1R27 PPP2R1A PPP3CA PRAC2 PRB2 PRDM1 PRDM12 PRDM16 PRELP PREX1 PRIMA1 PRKAR1A PRKAR1B PRKCA PRKCB PRKDC PRKN PROKR1 PROSER1 PROSER2 PROX1 PRPSAP2 PRR5 PRRT2 PRSS1 PRSS21 PRSS3 PRSS50 PRUNE1 PRUNE2 PSEN2 PSME4 PSPC1 PTCH1 PTEN PTGFRN PTPN11 PTPN21 PTPN9 PTPRF PTPRJ PTPRK PTPRN2 PTPRR PTPRS PTPRU PTX4 PWP1 PXMP2 RAB11FIP5 RAB37 RAB39A RAB3A RAB3GAP1 RAB43 RABGAP1L RAC1 RAD18 RAD21 RAD23A RAD50 RAD51 RAF1 RALGDS RANBP2 RANGAP1 RARB RASA3 RASGEF1A RAVER2 RB1 RBBP9 RBFOX3 RBKS RBM17 RBM24 RBM38 RBMS1 RECQL5 REEP5 REEP6 RET RFX8 RGL4 RGS3 RHBDD2 RHEB RHOA RIBC1 RIBC2 RIN3 RIT1 RMI2 RND2 RNF111 RNF149 RNF150 RNF152 RNF186 RNF207 RNF32 RNF43 RNPS1 ROR2 RORA ROS1 RPL10A RPL39L RPS10-NUDT3 RPS24 RPS6KA2 RPS6KB2 RPTOR RRAD RRP12 RSPH6A RUNDC3B RUNX1 RUNX2 RUSC1 RYR3 SAMD14 SARDH SART1 SATB2 SBNO2 SCAMP4 SCAP SCAPER SCN4A SCN8A SCRIB SCUBE1 SCUBE2 SDC2 SDCCAG8 SDF4 SDHB SDK1 SDK2 SELENON SEMA3F SEMA6D SETBP1 SETD2 SETDB1 SEZ6L SF3B1 SGSM1 SH2B2 SH2D2A SH2D4B SH3BGRL SH3BP4 SH3RF3 SHANK2 SHROOM2 SIX1 SKAP2 SLC12A8 SLC13A2 SLC15A3 SLC16A14 SLC16A7 SLC17A3 SLC19A1 SLC22A14 SLC22A3 SLC25A21 SLC25A26 SLC25A30 SLC2A8 SLC30A6 SLC35F1 SLC35F5 SLC37A1 SLC39A11 SLC3A1 SLC41A3 SLC47A2 SLC60A2 SLC7A1 SLC7A7 SLC8A3 SLC9A2 SLC9A9 SLCO2A1 SLCO5A1 SLIT2 SMAD2 SMAD4 SMAP2 SMARCA4 SMARCB1 SMARCD3 SMC1A SMC1B SMC3 SMC6 SMG7 SMIM5 SMO SMOC2 SNAPC5 SNCAIP SND1 SNRNP70 SNTA1 SNX29 SNX32 SOCS1 SOCS5 SOWAHC SOX1 SOX10 SOX2 SOX8 SOX9 SP1 SPATA32 SPATA9 SPECC1 SPIB SPMIP6 SPOP SPTA1 SPTAN1 SRC SRPX2 SRSF2 SSBP3 ST8SIA1 STAB1 STAG1 STAG2 STARD3 STAT3 STAU1 STEAP1B STIMATE STIMATE-MUSTN1 STK11 STK26 STRADA STT3A SUFU SULF2 SUMF1 SUN5 SUPT4H1 SUPT5H SUZ12 SYMPK SYN1 SYN2 SYTL4 TACC2 TAFA4 TAL1 TALDO1 TANC1 TANGO6 TAPBP TAPBPL TASP1 TATDN2 TBC1D16 TBC1D22A TBC1D28 TBC1D5 TBC1D8 TBL1XR1 TBXAS1 TCF3 TCP11 TDRD10 TENM2 TENT5C TERF2 TERT TES TESK2 TET2 TFCP2L1 TFEB TGFBR2 THAP3 THAP4 THOC2 THOC7 THOP1 THSD4 THSD7B TIAM2 TIE1 TIGD5 TIMM8A TLN2 TM9SF1 TM9SF4 TMED3 TMEM108 TMEM132C TMEM151A TMEM178B TMEM184A TMEM201 TMEM229A TMEM250 TMEM278 TMEM33 TMTC1 TMTC4 TNFAIP3 TNFRSF14 TNFSF9 TNR TNRC18 TOE1 TP53 TP73 TPCN2 TPO TPTE TRA2A TRAF3 TRIB2 TRIM4 TRIO TRPC6 TRPM3 TRPM7 TSC1 TSC2 TSGA10 TSGA10IP TSHR TSHZ2 TSNARE1 TSPAN31 TSPAN4 TSPAN9 TSSK4 TTC7B TTLL10 TUB TUBA3E TUBA4A TUBA4B TWIST2 TXNL4B U2AF1 U2AF2 UBAC2 UBE3B UBR3 UBXN2B UBXN6 UGGT2 UGT2B15 ULK3 UMODL1 UNC5B UNC5D UPK3B UPP2 UQCC1 UQCC5 USE1 USH2A USP42 UTP23 VAMP1 VASP VAT1 VAV2 VCAN VCP VHL VIPR2 VPS50 VRK2 VSIG8 VSNL1 VWA8 VWDE WBP1L WDFY4 WDPCP WDR20 WDR4 WDR6 WDR64 WFS1 WNT2 WNT5A WSCD1 WT1 WWP2 XKR5 XPO1 XPO6 XPR1 XRCC2 XRCC3 XRN1 XXYLT1 XYLT2 YARS1 YBX2 YIF1A YKT6 YPEL3 YWHAH YWHAQ ZACN ZAR1L ZBTB16 ZBTB22 ZBTB32 ZBTB7B ZC3H12A ZC3H3 ZC3H7B ZCCHC14 ZDHHC14 ZDHHC15 ZFHX2 ZFHX4 ZFYVE21 ZMIZ1 ZNF177 ZNF180 ZNF19 ZNF217 ZNF276 ZNF316 ZNF423 ZNF469 ZNF470 ZNF492 ZNF496 ZNF536 ZNF559 ZNF559-ZNF177 ZNF598 ZNF611 ZNF682 ZNF717 ZNF721 ZNF793 ZNF821 ZNF875 ZNF91 ZNHIT6 ZP1 ZRANB3 ZRSR2 ZSCAN22 ZSWIM6
Column: 41598_2025_96204_MOESM2_ESM.xlsx-LR3-ANN_GENE

Genes (348): ABCC5 ABL1 ABRAXAS1 ACAA1 ACTA2 ACTR1A ACVR1B ADA2 AKT1 AKT2 AKT3 ALK APC AR ARAF ARHGDIG ARID1B ARID2 ASAH1 ASXL1 ATG4B ATM ATR ATRX AURKA AURKB AURKC AXIN1 BCL2 BCL6 BCOR BCORL1 BCR BIRC3 BLM BNIPL BORCS8-MEF2B BRAF BRCA1 BRCA2 BRIP1 BRSK2 BTK BYSL C11orf65 C12orf43 C16orf86 CACNA1G CALR CARD11 CBL CBLB CBLC CCND1 CCND3 CCNE1 CD79B CDC73 CDH1 CDK12 CDK4 CDK6 CDKN2A CHEK1 CHEK2 CIC CREBBP CRLF2 CSF1R CTCF CTNNA1 CTNNB1 CUX1 CXCR4 CYLD DAXX DDR2 DICER1 DNAH6 DNAJB2 DNAJC6 DNM2 DNMT3A DOT1L DRC12 DTYMK EED EGFR EGLN1 ENKD1 EP300 EPAS1 EPHA3 EPHA5 EPM2AIP1 EPN1 ERBB2 ERBB3 ERBB4 ERG ESR1 ETFRF1 ETV6 EXO1 EZH2 FAM20A FANCA FANCC FANCD2 FANCD2OS FANCE FANCF FANCG FAS FBXO11 FBXW7 FGF4 FGF6 FGFR1 FGFR2 FGFR3 FGFR4 FH FLCN FLT3 FLT4 FRS2 FUBP1 GALNT12 GATA2 GATA3 GEN1 GNA11 GNAQ GNAS GREM1 GRIN2A H1-5 H2AC7 H3-3A H3-4 H3C11 H3C4 H4C13 HGF HMGXB3 HNF1A HOXB13 HPDL HRAS HSP90AA1 HSPA4L ID3 IDH1 IFI30 IGF1R IGFLR1 IGL IKZF1 IKZF3 IL5 IL7R INHBA IRF4 JAK1 JAK2 JAK3 KAT6A KDM5C KDM6A KDR KEAP1 KHDC4 KIT KMT2A KMT2B KMT2C KRAS LGALS9 LGALS9C LIMD2 LRP1B LRRC56 LTBP4 MAP2K2 MAP3K1 MAP3K14 MAP4K2 MCL1 MCRIP1 MDM2 MDM4 MEF2B MEN1 MET METTL23 MFSD11 MIEN1 MIMS2 MITF MLH1 MPL MRE11 MRPS18C MSH2 MSH6 MTCL2 MTOR MUTYH MXRA7 MYCL MYD88 NEXN NF1 NF2 NFE2L2 NFKBIA NKX2-2 NOTCH1 NOTCH2 NOTCH3 NPM1 NSD1 NSD2 NTRK1 NTRK2 NTRK3 OSMR P2RX2 PA2G4 PAFAH1B3 PALB2 PARD6A PAX5 PBRM1 PDE9A PDGFRA PDGFRB PDIA2 PHKG2 PIK3CA PIK3R1 PIK3R2 PIM1 PKD1 PLCG1 PMS1 PMS2 POLD1 POLE PPM1D PPP1R27 PPP2R1A PRAC2 PRDM1 PRDM16 PRKAR1A PRKDC PRSS1 PRSS21 PRUNE1 PTEN PTPN11 PTPRN2 PXMP2 RAC1 RAD21 RAD23A RAD50 RAD51 RAF1 RASGEF1A RAVER2 RB1 REEP5 REEP6 RET RHEB RHOA RIT1 RNF43 ROS1 RUNX1 SDHB SETBP1 SETD2 SF3B1 SH2D2A SLC13A2 SMAD4 SMARCA4 SMARCB1 SMC1A SMC3 SMO SOCS5 SOX8 SOX9 SPATA32 SPIB SPRTN SRC SRP19 SRSF2 STAG2 STAT3 STK11 STRADA STT3A SUFU SUZ12 SYN1 TAL1 TAPBP TCF3 TENT5C TERT TET2 TGFBR2 TIMM8A TMEM108 TNFAIP3 TP53 TRB TSC1 TSC2 TSGA10 TSHR TSNARE1 TSPAN31 TUBA4B U2AF1 U2AF1L4 U2AF2 UBXN2B VCP VHL XPO1 XRCC3 XRN1 ZBTB22 ZFYVE21 ZHX3 ZNF217 ZNF276 ZNF496 ZNF598 ZRSR2
Column: 41598_2025_96204_MOESM2_ESM.xlsx-LR4-ANN_GENE

Genes (349): ABCC5 ABL1 ABRAXAS1 ACSF2 ACTA2 ACTR1A ACVR1B ADA2 AKT1 AKT2 AKT3 ALK APC AR ARAF ARHGDIG ARID1A ARID1B ARID2 ASAH1 ASXL1 ATG4B ATM ATR ATRX AURKA AURKB AXIN1 AXIN2 BCL2 BCL6 BCOR BCORL1 BCR BIRC3 BLM BNIPL BORCS8-MEF2B BRAF BRCA1 BRCA2 BRIP1 BRSK2 BTK BYSL C11orf65 C12orf43 C16orf86 CALR CARD11 CBL CBLB CCND1 CCND3 CCNE1 CCNL1 CD274 CDC73 CDH1 CDK12 CDK4 CDK6 CDKN2A CHAD CHEK1 CHEK2 CIC CREBBP CRLF2 CSF1R CSF3R CTCF CTNNA1 CTNNB1 CUX1 CXCR4 CYLD DAXX DDR2 DICER1 DNAH6 DNAJB2 DNAJC6 DNM2 DNMT3A DOT1L DTYMK EED EGFR EGLN1 EMC3 ENKD1 EP300 EPAS1 EPHA5 EPN1 ERBB2 ERBB3 ERBB4 ERG ESR1 ETFRF1 ETV6 EVI2A EXO1 EZH2 FANCA FANCD2 FANCD2OS FANCF FANCG FAS FBXO11 FBXW7 FGF4 FGF6 FGFR2 FGFR3 FGFR4 FH FLCN FLT3 FLT4 FRS2 FUBP1 GALNT12 GATA3 GEN1 GNA11 GNAQ GNAS GREM1 GRIN2A H1-5 H2AC7 H3-3A H3-4 H3C11 H3C4 H4C13 HGF HNF1A HOXB13 HPDL HRAS HSF5 HSP90AA1 HSPA4L ID3 IDH1 IDH2 IFI30 IGF1R IGFLR1 IGL IKZF1 IKZF3 IL5 INHBA INSL3 IRF4 JAK2 JAK3 KAT6A KDM5C KDM6A KDR KEAP1 KHDC4 KIT KLC1 KLLN KMT2A KMT2B KMT2C KMT2D KRAS LETM1 LGALS9 LIMD2 LRP1B LRRC56 LTBP4 MAP2K2 MAP2K4 MAP3K1 MAP3K14 MAP4K2 MCL1 MCM4 MCRIP1 MDM2 MDM4 MED12 MEF2B MEN1 MET METTL23 MFSD11 MIEN1 MITF MLH1 MRE11 MRPS18C MSH2 MSH6 MTCL2 MTOR MUTYH MXRA7 MYCL MYCN NEXN NF1 NF2 NFE2L2 NFKBIA NKX2-1 NKX2-2 NOTCH1 NOTCH2 NOTCH3 NPM1 NSD1 NSD2 NTRK1 NTRK2 NTRK3 OSMR P2RX2 PAFAH1B3 PALB2 PARD6A PAX5 PBRM1 PDE9A PDGFRA PDGFRB PDIA2 PHKG2 PIK3CA PIK3R1 PIK3R2 PIM1 PIP4K2B PKD1 PLCG1 PMS1 PMS2 POLD1 POLE PPP1R27 PPP2R1A PRAC2 PRDM1 PRDM16 PRKAR1A PRKDC PRSS1 PRSS21 PRUNE1 PTCH1 PTEN PTPRN2 PXMP2 RAC1 RAD21 RAD23A RAD50 RAD51 RAF1 RASGEF1A RB1 REEP5 REEP6 RET RHEB RHOA RIBC1 RIT1 RNF43 ROS1 RUNX1 SDCCAG8 SDHB SETBP1 SETD2 SF3B1 SH2B2 SH2D2A SLC13A2 SMAD4 SMARCA4 SMARCB1 SMC1A SMC3 SMO SOCS5 SOX8 SPIB SPOP SPRTN SRC SRP19 SRSF2 STAG2 STAT3 STRADA SUFU SUZ12 SYN1 TAL1 TAPBP TCF3 TENT5C TERT TET2 TGFBR2 TIMM8A TMEM108 TNFAIP3 TOP1 TP53 TRB TSC1 TSC2 TSGA10 TSHR TSNARE1 TSPAN31 TUBA4B U2AF1 U2AF1L4 U2AF2 UBXN2B VCP VHL WT1 XPO1 XRCC3 XRN1 ZBTB22 ZFYVE21 ZNF217 ZNF276 ZNF496 ZNF598 ZPBP2 ZRSR2
Column: 41598_2025_96204_MOESM2_ESM.xlsx-LR5-ANN_GENE

Paper: PMC11978853 (part 5 of 10)
